Paper: PMC9796061 (part 3 of 4)
Source: Rummagene, which extracts columns of genes from supplementary tables. Genes are given as human symbols even where the study used another organism, and not in the table's order.

Column: JLB-112-969-s005.xlsx-Supplemental_Table_3B-CLUSTER_2
Caption: up‐regulated DEGs in nonmyeloid clusters 7 and 9 compared with the other clusters. Table **S3**  Supplementary Table S3  Click here for additional data file
Genes (1037): AAMP, ABCC4, ABCF1, ABHD12, ABR, ABRACL, ABTB1, ACSF2, ADA, ADAM28, ADAP2, ADAR, ADGRE5, ADGRG1, ADM, ADORA3, ADRA2C, AHNAK, AIG1, AIP, AKAP13, AKAP9, AKIP1, AKIRIN1, AKR1B1, AKR7A2, ALOX5AP, AMD1, ANXA1, ANXA2, ANXA4, ANXA5, AOAH, AP1B1, AP1M1, AP2S1, APBB1IP, APCDD1, APEX1, APOBEC3A, APOBEC3B, APOC1, APOL2, APP, ARAP1, ARHGAP12, ARHGAP21, ARHGAP22, ARHGAP26, ARHGAP29, ARHGAP30, ARID5B, ARL6IP1, ARL6IP5, ARPC1A, ARRB1, ASNSD1, ATF3, ATG101, ATOX1, ATP11C, ATP13A3, ATP5F1E, ATP5ME, ATP6AP1, ATP6AP2, ATP6V0A1, ATP6V0E1, ATP6V1F, ATRAID, AXL, AZU1, B3GAT3, B3GLCT, BACE2, BAIAP2L2, BASP1, BATF3, BAZ1A, BCAP31, BCL2A1, BCL6, BCL7C, BDP1, BHLHE40, BHLHE41, BIN1, BIRC3, BLNK, BLOC1S1, BORCS6, BRD2, BTF3L4, BTG1, C1D, C1QBP, C1QTNF3, C1RL, C3, C5AR1, CAB39, CACNB4, CALHM6, CALR, CAMK1D, CAMKK2, CAPNS1, CAPZB, CARD16, CASP12, CASP4, CAST, CBX3, CC2D2B, CCDC47, CCDC85B, CCL3L1, CCL4, CCL4L1, CCL5, CCM2, CCNDBP1, CCNL1, CCR1, CCT4, CCT6A, CD14, CD163, CD276, CD300A, CD302, CD37, CD4, CD44, CD46, CD47, CD52, CD53, CD55, CD59, CD68, CD72, CD74, CD81, CD86, CD8A, CDC123, CDH13, CDK12, CDK2AP1, CDKN1A, CDKN1C, CEBPA, CEBPD, CELF4, CENPX, CFAP97, CFP, CHD7, CHKA, CHMP1B, CHPT1, CIAO2A, CIB1, CIMAP1B, CKB, CKS2, CLDND1, CLEC2B, CLEC4A, CLEC7A, CLINT1, CLK4, CLSTN1, CLTA, CMKLR1, CMTM7, CNBP, CNFN, CNOT8, CNPY3, COPRS, COPS5, COPS6, CORO1B, COX7C, COX8A, CPNE5, CPVL, CREG1, CRELD1, CRIP1, CSF1R, CSGALNACT2, CSNK1E, CSNK1G2, CST3, CSTB, CTBS, CTSA, CTSC, CTSH, CTSZ, CTTNBP2, CTTNBP2NL, CUL1, CX3CR1, CXCL11, CXCL16, CXCL8, CYB5D2, CYBB, CYSLTR1, CYTIP, D2HGDH, DAP, DBI, DBNDD2, DBP, DDAH2, DDIT3, DDOST, DDX24, DDX3Y, DDX60L, DELE1, DEPTOR, DERL2, DERL3, DHRS7, DHRS9, DHRSX, DHX58, DNAJB1, DNAJB11, DNAJB4, DNAJC15, DNAJC19, DNM3, DNPEP, DOCK11, DOK1, DR1, DRAM2, DRC8, DTD1, DTNBP1, DUSP1, DUSP2, DUSP22, DUSP5, DYNC1H1, DYNLT1, DYRK2, EBPL, EGR1, EHBP1L1, EHD1, EID1, EIF3A, EIF3H, EIF5B, ELOB, ELOVL1, EMILIN1, ENPEP, EPB41L2, EPN2, EPSTI1, ERCC1, EREG, ERICH1, ERP44, EVL, EXOSC6, EYA3, EZR, F13A1, FABP5, FAIM, FAM107B, FAM149A, FAM89A, FCER1G, FCGR2B, FCHSD2, FCN1, FEZ2, FFAR2, FGFR1, FGFR1OP2, FGL2, FGR, FKBP15, FLNA, FLOT1, FMNL3, FN1, FNBP1, FNBP1L, FNDC3B, FOLR2, FOSL2, FPR1, FRMD4A, FSCN1, FTH1, FUCA1, FUCA2, FUOM, FZD2, G0S2, GAB3, GABARAPL2, GADD45G, GAS6, GATM, GCC2, GIMAP1, GIMAP4, GLIPR1, GLIPR2, GNAI2, GNG10, GNG7, GNPTAB, GOLGA4, GOLGB1, GPAA1, GPBAR1, GPN3, GPR183, GPR34, GPR65, GPSM3, GPX1, GPX4, GRIPAP1, GSDMD, GSN, GSTO1, GTF2A2, GTF2H5, GTF3A, GUCY1A1, GUK1, GYPC, HACD1, HACD3, HADH, HAMP, HBEGF, HCST, HDAC1, HERC5, HES1, HES4, HES6, HEXB, HEXIM1, HHEX, HIF1A, HK3, HLA-A, HLA-DMA, HLA-DMB, HLA-DPA1, HLA-DPB1, HLA-DQA1, HLA-DQB1, HLA-DRA, HLA-DRB1, HLA-DRB5, HLA-E, HM13, HMGN3, HMOX1, HMOX2, HNRNPA0, HNRNPF, HSD17B11, HSP90AA1, HSPB1, HSPBAP1, HSPD1, HSPE1, HTRA1, HVCN1, IAH1, ICAM3, ID1, IDH1, IDH2, IDO1, IER3, IFI27, IFI27L2, IFI30, IFI35, IFI44, IFI6, IFIT1, IFIT2, IFIT3, IFNGR1, IFNGR2, IFRD1, IGFBP6, IKBKB, IL13RA1, IL16, IL18, IL1B, IL6R, IL6ST, ILF2, ILK, IMP3, ING2, INKA1, INPP4A, INPP5D, INSIG1, IPCEF1, IQGAP1, IRF1, IRF7, IRF8, ISCU, ISG15, ISG20, ITGA4, ITGAL, ITGAX, ITGB2, ITGB5, ITM2B, ITM2C, JAGN1, JAK2, JAM3, JARID2, JDP2, JKAMP, JOSD1, KATNA1, KATNBL1, KCNG2, KCNK13, KCNMB1, KCNQ1, KCNQ3, KDELR1, KLF10, KLF4, KLHDC2, KLHDC3, KLHL5, KRT10, KYNU, LACTB2, LAPTM4A, LAPTM4B, LAPTM5, LCP1, LDHA, LDLRAD4, LENG1, LEPROTL1, LFNG, LGALS3, LGALS3BP, LGALS9, LGMN, LHFPL2, LILRB1, LILRB3, LMO4, LPAR5, LPCAT2, LRCH1, LRP10, LRP11, LRPAP1, LRRC25, LRRFIP1, LSM4, LSP1, LST1, LTA4H, LTC4S, LUC7L3, LY86, LYAR, LYL1, LYST, LYZ, MAEA, MAF, MAF1, MAFA, MAFB, MAG, MAGED2, MAGEH1, MANF, MAP1LC3A, MAP2K1, MAP3K11, MAP3K8, MARCKS, MARCKSL1, MARVELD1, MAZ, MBD2, MBD3, MBOAT7, MCF2L, MDH1, MEF2A, MERTK, METRNL, METTL9, MFF, MFNG, MFSD11, MGAT1, MGLL, MGME1, MGST2, MIA2, MID1IP1, MIDN, MIF, MLEC, MNDA, MPC2, MPZL1, MRC1, MRC2, MS4A6A, MS4A7, MSH6, MSN, MSR1, MT1E, MT1M, MT1X, MT2A, MTF2, MTMR14, MTUS1, MVP, MX1, MX2, MYO1G, NAA20, NAAA, NABP1, NAPA, NCF1, NCF4, NCK1, NCK2, NCKAP5, NDFIP1, NDUFA3, NDUFAB1, NDUFB1, NDUFB10, NDUFS2, NEDD9, NEK6, NFIA, NFIC, NFIL3, NFKB1, NFKBIA, NFKBIZ, NINJ1, NINJ2, NIPA2, NME3, NMI, NMRAL1, NOAZFP, NPC2, NPL, NR4A1, NR4A3, NRROS, NSMCE1, NSMCE3, NT5C, NUB1, NUCLEOLIN, NUDT14, NUDT16, NUDT16L1, NUDT22, NUDT3, NUDT9, OARD1, OAZ1, OCIAD1, OGFRL1, OLFML3, OLR1, ORAI1, OSBPL1A, OTULINL, P2RY11, P2RY12, P2RY13, P2RY6, PABPC1, PAGR1, PAIP1, PALD1, PANK2, PARK7, PARP14, PCBD1, PCED1B, PDCD1LG2, PDCD7, PDE3B, PDE4B, PDRG1, PECAM1, PFKFB3, PFN1, PGRMC1, PHC2, PHKG1, PICALM, PIGS, PIK3AP1, PIK3IP1, PIK3R1, PILRA, PIM3, PIP4P1, PLA2R1, PLAAT3, PLAAT4, PLAC8, PLAUR, PLBD1, PLCG2, PLEC, PLEK, PLIN2, PMEPA1, PNMA1, POLB, POLD4, POLR2A, POLR2L, POPDC3, POU2F2, PPCS, PPDPF, PPIB, PPM1M, PPP1CB, PPP1CC, PPP1R10, PPP1R15A, PPT1, PRAG1, PRCP, PRDM1, PRDX4, PRDX5, PRDX6, PRKCB, PRKCD, PRMT1, PRNP, PRRC2C, PRXL2A, PSENEN, PSMB10, PSMB8, PSMB9, PSME1, PSME2, PSMG2, PSPH, PTAFR, PTGDR2, PTGER4, PTGES3, PTGS1, PTOV1, PTPN18, PTPN2, PTPRE, PTTG1IP, PTX3, PXDC1, QSOX1, RAB11A, RAB11FIP5, RAB14, RAB20, RAB34, RAB3IL1, RABAC1, RAC2, RACK1, RAMP1, RAP1A, RAP1B, RAPGEF1, RAPGEF6, RARRES2, RASAL3, RASGEF1B, RASGEF1C, RASL10A, RBPJ, RCBTB2, RCSD1, RELT, REPIN1, RETN, RETREG2, RFXANK, RGCC, RGS1, RGS10, RGS19, RGS2, RGS3, RHOB, RHOH, RILPL2, RIN2, RIPK2, RIPOR2, RNASE4, RNASET2, RND3, RNF130, RNF138, RNF149, RNF167, RNF187, RNF213, RNF5, RNPEPL1, ROCK2, ROMO1, RPS19BP1, RPS6KA1, RPS6KA4, RRAS, RRP1, RSBN1, RTF2, RUBCNL, RUNX2, S100A10, S100A11, S100A4, S100A6, S100A8, S100A9, S100P, SALL1, SAMD4A, SAMD9L, SAMHD1, SAP30L, SARAF, SCAMP2, SCARB1, SCLT1, SCML4, SCN1B, SCPEP1, SDCBP, SDCCAG8, SDF2, SDF2L1, SEC14L1, SEC61B, SECTM1, SEL1L, SELPLG, SEM1, SERF2, SERP1, SERPINA1, SERPINB1, SERPINF1, SERPING1, SERTAD3, SESN3, SFT2D1, SGK1, SGPP1, SH3BP5, SH3GL1, SHISA5, SHTN1, SIGLEC11, SIGLEC14, SIGLEC5, SIGLEC6, SIK1, SINHCAF, SIPA1, SIPA1L2, SIRAL2, SIRPB2, SLC11A1, SLC12A9, SLC15A2, SLC15A3, SLC16A3, SLC16A8, SLC18B1, SLC1A3, SLC25A11, SLC25A29, SLC25A4, SLC29A3, SLC2A5, SLC2A8, SLC39A1, SLC39A7, SLC46A1, SLC49A4, SLC75A1, SLC7A8, SLCO2B1, SMARCB1, SMCHD1, SMIM26, SMPD1, SMPD2, SNAPIN, SNRNP48, SNRPN, SNX10, SNX17, SNX5, SOCS1, SOCS6, SOD2, SORL1, SORT1, SOWAHD, SOX4, SP100, SP110, SPAG9, SPATS2L, SPCS2, SPINT1, SPN, SPNS2, SPNS3, SPP1, SPRY2, SPTAN1, SQSTM1, SRI, SSBP1, SSBP2, ST6GALNAC3, STAT1, STAT3, STK10, STK17B, STOM, STX11, SUMF2, SUSD3, SVBP, SYPL1, TAB2, TACC1, TAGLN2, TAL1, TALDO1, TANC1, TAOK3, TAP1, TAX1BP1, TBC1D12, TBCC, TBXAS1, TCF7L2, TECR, TENT5A, TERF1, TEX264, TFEB, TGFB1, THAP7, THAP9, THUMPD1, THYN1, TIAM1, TIMD4, TIMP1, TIMP2, TIPE2, TIPE3, TKT, TLCD2, TLN1, TLR1, TLR2, TLR4, TLR7, TM2D1, TM2D3, TM6SF1, TMBIM6, TMED3, TMED9, TMEM107, TMEM109, TMEM128, TMEM134, TMEM158, TMEM176A, TMEM176B, TMEM179B, TMEM219, TMEM243, TMEM273, TMEM35B, TMEM50B, TMEM59, TMEM86A, TMEM9B, TMOD3, TMSB10, TMX1, TNFAIP2, TNFAIP3, TNFRSF21, TNFSF12, TNFSF13B, TOB1, TOR1A, TPCN1, TPD52L2, TPM3, TPR, TRA2A, TRAF3IP3, TRAM1, TRAPPC5, TREM2, TREML1, TRIM24, TRIM44, TRIM8, TRMT10C, TRPS1, TSC22D4, TSEN34, TSEN54, TSPAN14, TSPAN3, TSPAN31, TSPO, TSPYL2, TTC39C, TUBA1A, TUBA1B, TUBB, TUBB2B, TULP4, TUT7, TXN, TXNDC12, TXNDC15, UBAC2, UBE2E3, UBE2L6, UBE2W, UCP2, UNC50, UPF2, UPK3A, USP36, UXS1, VAMP5, VASH1, VCAN, VDAC1, VDAC3, VEGFB, VEZF1, VGLL4, VIM, VMO1, VMP1, WBP1L, WLS, XBP1, YBX1, YIF1A, YIPF5, YPEL3, YTHDF2, YWHAH, YY1, ZBTB35, ZBTB7A, ZDHHC12, ZEB2, ZFAND2A, ZFAND5, ZFC3H1, ZFHX3, ZFP36L2, ZFPM1, ZFYVE16, ZNF106, ZNF236, ZNF276, ZNF428, ZNF614, ZNF652, ZNFX1, ZNRF1, ZSWIM6, ZYX

Column: JLB-112-969-s005.xlsx-Supplemental_Table_3B-CLUSTER_3
Caption: up‐regulated DEGs in nonmyeloid clusters 7 and 9 compared with the other clusters. Table **S3**  Supplementary Table S3  Click here for additional data file
Genes (922): AASDH, ABCC4, ABCE1, ABHD12, ABR, ABRACL, ACSF2, ACTB, ADA, ADAM28, ADAR, ADCY7, ADGRE5, ADGRG1, ADM, ADORA3, ADRB1, ADRB2, AGTRAP, AHNAK, AHSA1, AIG1, AKAP13, AKNA, ALDH2, ALDOA, ALOX5AP, ANGPTL6, ANKRD9, ANKZF1, ANXA1, ANXA2, ANXA5, AP1B1, AP2S1, APBB1IP, APEX1, APLP2, APOBEC3A, APOBEC3B, APOC1, APOL2, APP, APPL1, ARHGAP12, ARHGAP21, ARHGAP22, ARHGAP26, ARHGAP29, ARHGAP30, ARHGDIA, ARHGEF6, ARID5B, ARL6IP1, ARL6IP5, ARPC1B, ARRB1, ARRDC3, ASTN2, ATF4, ATM, ATOX1, ATP10D, ATP13A3, ATP1A1, ATP1B3, ATP2C1, ATP5F1E, ATP5ME, ATP5MG, ATP6V0C, ATP6V1F, ATRAID, AZU1, B2M, B3GAT3, B3GLCT, BACE2, BAG3, BATF3, BAZ1A, BCAP29, BCL2A1, BCL6, BCO2, BHLHE40, BHLHE41, BIN1, BIN2, BIRC3, BLNK, BLOC1S1, BMP2K, BORCS6, BTF3L4, C1QTNF3, C2CD4B, C3, CAB39, CABIN1, CACNB4, CALCRL, CALHM6, CAMK1D, CAPG, CAPNS1, CAPZB, CARD16, CASP12, CASP4, CAST, CBX1, CC2D2B, CCDC186, CCDC47, CCDC66, CCDC88B, CCDC91, CCL4, CCL5, CCND1, CCND3, CCR1, CCT4, CCT6A, CD14, CD163, CD180, CD2AP, CD300A, CD300LF, CD302, CD44, CD46, CD47, CD48, CD52, CD55, CD68, CD74, CD8A, CDC26, CDH13, CDKN1A, CDKN1C, CDKN2AIP, CEBPA, CEBPD, CEPT1, CFAP97, CFD, CFP, CHD7, CHD9, CHKA, CHORDC1, CHPT1, CIB1, CIMAP1B, CKB, CLDND1, CLEC12A, CLEC2B, CLEC7A, CLK1, CLK4, CLN5, CMKLR1, CMTM7, CNPY3, COMMD3, COMMD6, COMT, COPS9, COTL1, COX16, COX5B, COX8A, CPVL, CREB1, CREG1, CRIP1, CSF1R, CSGALNACT2, CSNK1G2, CSRNP1, CST3, CSTB, CTNND1, CTSA, CTTNBP2, CTTNBP2NL, CUL1, CX3CR1, CXCL11, CXCL16, CXCL8, CYB5A, CYFIP1, CYP27A1, CYSLTR1, CYTIP, D2HGDH, DBNDD2, DBP, DDAH2, DDIT4, DDT, DDX21, DDX60L, DEPTOR, DERL3, DHRS9, DHRSX, DHX58, DNAJB1, DNAJB4, DNAJC15, DNAJC19, DNM3, DNPEP, DOCK10, DOK1, DR1, DRAM2, DRAP1, DRC8, DTD1, DTNBP1, DUSP1, DUSP5, DUSP6, DUT, DYNLT1, EBPL, EEF1G, EEF2, EFHD2, EHBP1L1, EHD1, EIF3A, EIF3G, EIF3H, EIF4A2, EIF5A, EIF5B, ELF2, ELMO1, ELOB, EMC3, EMILIN1, EMP3, ENPEP, EPB41L2, EPN2, EPSTI1, EREG, ERICH1, ERV3-1, ETF1, EVL, EYA3, EZR, F13A1, FABP5, FAM107B, FAM13A, FAM149A, FAM89A, FCER1G, FCGR1A, FCGR2B, FCHSD2, FCN1, FERMT3, FEZ2, FFAR2, FGD4, FGFR1, FGFR1OP2, FGR, FLNA, FMNL3, FN1, FNBP1, FNBP1L, FNDC3B, FOLR2, FOSB, FOSL2, FRMD4A, FRMD4B, FTH1, FUCA1, FUOM, FXR1, FXYD5, FYRD1, G0S2, GADD45B, GATM, GIMAP7, GINM1, GLIPR1, GLIPR2, GLRX, GMFB, GNB4, GNG10, GNG7, GNPDA1, GNPTAB, GPAA1, GPBAR1, GPN3, GPR183, GPR34, GPR65, GPX1, GSDMD, GTF2I, GUCY1A1, GUK1, GYPC, HACD1, HACD3, HAMP, HAVCR2, HBEGF, HCLS1, HCST, HERC4, HERC5, HES1, HES4, HES6, HEXA, HHEX, HIF1A, HINT1, HK3, HLA-A, HLA-DMA, HLA-DMB, HLA-DPA1, HLA-DPB1, HLA-DQA1, HLA-DQB1, HLA-DRA, HLA-DRB1, HLA-DRB5, HLA-E, HMG20A, HMGN3, HMOX1, HPCAL1, HPS3, HSBP1, HSD17B11, HSD17B4, HSP90AA1, HSP90AB1, HSPA1A, HSPA8, HSPB1, HSPBAP1, HSPD1, HSPH1, HTRA1, HVCN1, HYI, IAH1, ICAM3, ID1, IDH1, IDH2, IDO1, IER3, IFI27, IFI27L2, IFI30, IFI35, IFI44, IFI6, IFIT1, IFIT2, IFIT3, IFNAR2, IFNGR1, IFNGR2, IFT54, IKBIP, IKBKB, IL10RB, IL13RA1, IL16, IL18, IL1B, IL6ST, ILK, ILKAP, IMP3, INKA1, INPP4A, INSIG1, IPCEF1, IQGAP1, IRF1, IRF7, IRF8, IRF9, ISCU, ISG15, ISG20, ITGA4, ITGAL, ITGAV, ITGAX, ITGB2, ITGB5, ITM2C, ITPR2, IVNS1ABP, JAK2, JAM3, JARID2, JKAMP, JUN, KAT2A, KAT6A, KATNA1, KATNBL1, KCNMB1, KCNQ3, KCTD12, KDM6B, KLF2, KLF4, KLF6, KLHL5, KRT10, LACTB, LACTB2, LAMP2, LAPTM4A, LAPTM4B, LCP1, LDHA, LDLRAD4, LENG1, LFNG, LGALS3, LGALS3BP, LGALS9, LHFPL2, LILRB1, LILRB3, LIPA, LMAN1, LPAR5, LPAR6, LPCAT2, LRP11, LRRC25, LRRFIP1, LSM14A, LSP1, LST1, LTA4H, LTC4S, LY86, LYST, LYZ, MAF, MAFB, MAG, MAGED2, MAGEH1, MAN1A1, MAP1LC3A, MAP2K2, MAP3K11, MAP7D1, MARCKS, MAT2A, MBD2, MBOAT7, MCF2L, MCOLN1, MDH1, MEF2C, MERTK, METRNL, METTL9, MFNG, MFSD11, MGLL, MGME1, MGST2, MIA2, MIA3, MICU3, MIDN, MIF, MLEC, MORC3, MRC1, MS4A6A, MS4A7, MSN, MSR1, MT1E, MT1M, MT1X, MT2A, MTG1, MTIF3, MTUS1, MVP, MX1, MX2, MYADM, MYC, MYL6, MYO1G, N4BP2L1, N4BP2L2, NAA20, NAAA, NACA, NADK, NAPA, NAV3, NCF1, NCKAP5, NDFIP1, NDUFA12, NDUFA3, NDUFB1, NDUFB2, NDUFB7, NEDD9, NEK6, NEMF, NFIA, NFIL3, NFKB1, NFKBIZ, NINJ1, NMI, NOAZFP, NOC3L, NOP53, NRP2, NRROS, NSMCE3, NSUN6, NT5C, NUB1, NUDT14, NUDT9, OARD1, OAZ1, OGFRL1, OLFML3, OSBPL1A, OTULINL, OXR1, P2RY12, P2RY13, P4HA1, PABPC1, PAIP1, PALD1, PALLD, PARK7, PCBD1, PCED1B, PCM1, PCOLCE2, PCYOX1, PDCD4, PDE3B, PDE4B, PDK4, PECAM1, PFKFB3, PFN1, PGAM4, PGK1, PGM3, PGM5, PGRMC1, PHC2, PHF3, PICALM, PIEZO1, PIK3AP1, PIK3R1, PILRA, PIM3, PIP4P1, PJA2, PKDCC, PLA2R1, PLAAT4, PLAUR, PLBD1, PLCB2, PLCG2, PLD1, PLEC, PLEKHH2, PLIN2, PLVAP, PLXNB2, PMEPA1, PMP22, PNRC1, POLB, POLR1D, POLR2L, POPDC3, POU2F2, PPDPF, PPM1M, PPP1CB, PPP1R15A, PPP6R3, PPT1, PRCP, PRDX4, PRDX5, PRDX6, PRKACB, PRKCB, PRMT1, PRNP, PRPF38B, PRXL2A, PSMB10, PSMB3, PSMB8, PSMB9, PSME1, PSME2, PSPH, PTAFR, PTGDR2, PTGER4, PTGS1, PTP4A2, PTPN2, PTPRE, PTTG1IP, PTX3, PURB, PXDC1, PYCARD, RAB11A, RAB14, RAB34, RAB3IL1, RAC2, RACK1, RAMP1, RAP1B, RAPGEF6, RARRES2, RASGEF1B, RASGEF1C, RASL10A, RB1, RBM3, RBPJ, RCBTB2, RCN3, RCSD1, REEP3, REEP4, RELT, RETN, RGCC, RGS1, RGS10, RGS16, RHOB, RHOH, RILPL2, RIN2, RIPK2, RIPOR2, RNASET2, RND3, RNF149, RNF166, RNF167, RNF213, RNF216, RNFT1, RNPC3, RNPEPL1, ROCK2, ROMO1, RPS6KA1, RPS6KA4, RRAS, RRP1, RUNX2, S100A10, S100A11, S100A4, S100A6, S100A8, S100A9, S100P, SALL1, SAMD4A, SAMD9L, SAP30L, SAT2, SCAMP2, SCARB1, SCML4, SCN1B, SCPEP1, SDCBP, SDCCAG8, SEC61B, SECTM1, SEL1L, SELPLG, SEM1, SERF2, SERP1, SERPINB1, SERPINE1, SERPING1, SESN3, SFMBT2, SGK1, SH2B2, SH3BP5, SH3GL1, SHISA5, SHTN1, SIGLEC11, SIK1, SIPA1L2, SIRAL2, SLC11A1, SLC15A2, SLC15A3, SLC16A3, SLC18B1, SLC1A3, SLC25A11, SLC25A29, SLC25A4, SLC29A1, SLC2A5, SLC38A2, SLC39A7, SLC46A1, SLC49A4, SLC4A7, SLC8A1, SLC9A9, SLCO2B1, SLFN11, SMC3, SMCHD1, SNAPIN, SNRNP48, SNRNP70, SNRPD2, SNRPN, SNX10, SNX17, SNX29, SOCS6, SOD2, SORL1, SORT1, SOWAHD, SOX4, SP140L, SPECC1, SPI1, SPINT2, SPN, SPNS2, SPNS3, SPP1, SQSTM1, SRGAP2, SRI, SRSF2, SSBP2, ST6GALNAC3, STAT1, STAT3, STK10, STK17A, STK17B, STX11, STX7, SUMF2, SUN2, SUSD3, SVBP, SYPL1, TACC1, TAGLN2, TAL1, TANC1, TAP1, TAP2, TBC1D12, TBCC, TBX10, TCF7L2, TCIRG1, TECR, TENT5A, TEX264, TFB1M, TGFB1, THUMPD2, THYN1, TIAM1, TIMD4, TIMP1, TIPE2, TKT, TLCD2, TLN2, TLR1, TLR2, TLR4, TLR7, TM2D3, TM6SF1, TMBIM4, TMEM109, TMEM128, TMEM176A, TMEM176B, TMEM243, TMEM258, TMEM273, TMEM50B, TMEM86A, TMOD3, TMSB10, TNF, TNFAIP2, TNFAIP3, TNFRSF1A, TNFSF13B, TOMM6, TP53I13, TPCN1, TPD52L2, TPM3, TRAF3IP3, TRAM1, TRAPPC5, TREML1, TRIM24, TRMT10C, TRPS1, TSEN54, TSPAN3, TSPO, TUBB2B, TUT4, TXN, UBA2, UBAC2, UBALD2, UBE2L6, UBE3A, UCP2, UNC50, UPF3A, UQCRH, USP36, USP46, VAMP5, VASH1, VAV3, VCAN, VDAC1, VEGFB, VGLL4, VIM, VMO1, VMP1, VPS13C, WDFY2, WDR1, WDR74, YBX1, YPEL3, YPEL5, YTHDC2, YWHAH, YWHAZ, ZBTB7A, ZFAND2A, ZFAND5, ZFHX3, ZFP36L2, ZNF22, ZNF236, ZNF428, ZNF652, ZNF703, ZNF710, ZNFX1, ZYX

Column: JLB-112-969-s005.xlsx-Supplemental_Table_3B-CLUSTER_4
Caption: up‐regulated DEGs in nonmyeloid clusters 7 and 9 compared with the other clusters. Table **S3**  Supplementary Table S3  Click here for additional data file
Genes (1245): ABCA7, ABCC4, ABCE1, ABCF1, ABHD12, ABHD3, ABI1, ABL1, ABR, ACAA1, ACAP3, ACTR3, ADA, ADAM10, ADAM28, ADAP2, ADAR, ADGRE2, ADGRE5, ADGRG1, ADM, ADORA3, ADRB1, AFTPH, AGO2, AHNAK, AIF1, AKAP13, AKAP17A, AKAP9, AKIRIN1, AKNA, AKR1B1, ALDH1A1, ALDH2, ALDOA, ALOX5AP, AMD1, ANKRD13A, ANKRD13D, ANXA11, ANXA2, ANXA5, AP1B1, AP2S1, APEX1, APH1A, APOBEC3A, APOBEC3B, APOBR, APOC1, APOE, APP, APPL1, ARAP1, ARHGAP10, ARHGAP12, ARHGAP15, ARHGAP17, ARHGAP21, ARHGAP22, ARHGAP29, ARHGAP30, ARHGAP4, ARHGDIA, ARHGDIB, ARHGEF1, ARID4B, ARL2, ARL4C, ARL6IP1, ARL6IP5, ARRDC2, ARRDC3, ASCC3, ATF4, ATF7IP, ATG16L2, ATG3, ATM, ATP2B1, ATP5MC1, ATP6AP2, ATP6V0A1, ATP6V0E1, ATP6V1E1, ATRAID, ATRX, AXL, AZIN1, AZU1, B4GALT1, BANP, BASP1, BAZ1A, BAZ1B, BAZ2A, BCAP31, BCL2A1, BCL2L2-PABPN1, BCL6, BCL7C, BDP1, BHLHE41, BID, BIN1, BIN2, BIRC3, BIRC6, BLNK, BLOC1S1, BLOC1S6, BMP2K, BRD1, BRD4, BRI3, BZW2, C1QA, C1QB, C1QBP, C1QC, C1QTNF3, C2, C3, C3AR1, CACYBP, CALHM6, CALM2, CAMK2D, CAMKK2, CAMTA1, CAPN2, CAPZB, CARD16, CASP1, CASP12, CASP3, CASP4, CAST, CAT, CBX6, CCDC12, CCDC47, CCDC50, CCDC69, CCDC88B, CCDC88C, CCL3, CCL3L1, CCL4, CCL4L1, CCL5, CCND1, CCND3, CCPG1, CCR1, CCT5, CD14, CD163, CD276, CD300A, CD300H, CD302, CD4, CD44, CD46, CD47, CD52, CD53, CD55, CD59, CD63, CD68, CD81, CD83, CD84, CD86, CDC5L, CDK11B, CDK12, CDK2AP1, CDKN1A, CDKN1B, CDKN1C, CDKN2D, CEBPD, CEP350, CERK, CFD, CFP, CHCHD10, CHD3, CHD7, CHKA, CHMP4B, CHST11, CIAO2A, CIB1, CIMAP1B, CITED2, CKB, CKS1B, CLEC2B, CLEC4A, CLINT1, CLIP1, CLK3, CLN3, CLSTN1, CLTB, CMTM3, CNDP2, CNPY3, COMMD3, COMT, COPA, COPRS, CORO1A, CORO1B, COTL1, COX17, COXFA4, CPD, CPPED1, CREG1, CRIP1, CRYBG1, CSAD, CSF1R, CSGALNACT2, CSK, CSNK1G2, CSNK1G3, CST3, CSTA, CSTB, CTBP2, CTBS, CTNNB1, CTNND1, CTSB, CTSH, CTSS, CTTNBP2, CUTA, CX3CR1, CXCL11, CXCL8, CYFIP1, CYP27A1, CYSTM1, CYTH1, CYTIP, D2HGDH, DAB2, DAPK1, DBNL, DCP2, DDAH2, DDT, DDX21, DDX24, DEDD2, DENND3, DEPTOR, DES, DGAT1, DIAPH1, DIAPH2, DMXL2, DNAJA1, DNAJB1, DNAJB11, DNAJB4, DNAJC19, DNASE1L1, DNASE2, DNPEP, DOCK10, DOCK11, DOCK5, DOK1, DOK2, DPM3, DPYSL2, DR1, DRAM2, DRAP1, DST, DSTN, DUSP1, DUSP2, DUSP5, DUT, DYNC1H1, DYNLT1, EAF2, EBPL, EEF1A1, EFHD2, EFR3A, EGR1, EGR2, EGR3, EHBP1L1, EHD1, EID1, EIF1B, EIF2A, EIF3A, EIF3G, EIF3H, EIF4E3, EIF5B, ELMO1, ELOB, ELOVL5, EMILIN1, EMILIN2, EPB41L2, ERBIN, EREG, ERICH1, ERLEC1, ERO1A, ERO1B, ERP44, ESCO1, ESRRA, ETHE1, EVI2A, EVI2B, EVL, EXOSC6, EZR, F13A1, FABP5, FAM107B, FAM110A, FAM13A, FAM149A, FAM89A, FAR1, FBXW5, FBXW7, FCER1G, FCGR1A, FCGR2A, FCGR2B, FCHO2, FCHSD2, FDPS, FERMT3, FEZ2, FGD3, FGD4, FGFR1, FGR, FHOD1, FKBP15, FKBP2, FKBP4, FKBP5, FLII, FLNA, FLOT1, FMC1-LUC7L2, FMNL1, FMNL3, FN1, FNDC3B, FOLR2, FOSL2, FOXJ3, FOXN2, FOXP1, FRMD4A, FRMD4B, FSCN1, FUCA1, FUOM, FYB1, G0S2, G6PD, GAB2, GADD45B, GADD45G, GALNT1, GAPDH, GAS6, GATAD2A, GATM, GBP3, GCC2, GIMAP1, GIMAP4, GIMAP6, GIMAP7, GK, GLA, GLIPR1, GLIPR2, GLTP, GLUL, GMFG, GNA15, GNB2, GNPTAB, GPAA1, GPCPD1, GPR183, GPR34, GPR65, GPX1, GRAMD1A, GRIPAP1, GRK2, GRK3, GRK6, GSPT1, GTF2I, GTF3A, GUCY1A1, GUCY1B1, GUK1, GZF1, HAMP, HAVCR2, HBEGF, HBP1, HCK, HCLS1, HCST, HDAC5, HEBP2, HECA, HELZ2, HERC1, HERPUD1, HERPUD2, HES1, HES4, HES6, HEXA, HEXB, HHEX, HIC1, HIP1, HIVEP1, HK1, HK2, HK3, HLA-A, HLA-DMB, HLA-DPA1, HMGN1, HMGN3, HNRNPA0, HOOK3, HSD17B11, HSP90AB1, HSP90B1, HSPA1A, HSPB1, HTRA1, HVCN1, ICAM3, ID1, ID2, IDH1, IDH2, IDO1, IER5, IFI27L2, IFI30, IFNGR1, IFT54, IFT57, IGF2R, IGSF6, IKBIP, IKBKB, IKBKG, IL13RA1, IL18, IL1B, IL6R, IL6ST, ILK, INKA1, INPP4A, INPP5D, INSIG1, IPMK, IQGAP1, IRAK3, IRF1, IRF8, ISCU, ISG20, ITCH, ITGA4, ITGAL, ITGAM, ITGAX, ITGB1, ITGB2, ITGB5, ITM2C, ITPR2, ITPRID2, IVNS1ABP, JADE2, JAK2, JARID2, JDP2, JOSD1, JOSD2, JPT1, JUN, KCNH3, KCNMB1, KCTD12, KDELR1, KDM5A, KIAA0232, KLF10, KLF11, KLF13, KLF2, KLF4, KLF6, KLF7, KLHL15, KMO, KMT2C, KRAS, KRT10, KYNU, LACTB2, LAGE3, LAIR1, LAMP2, LAMTOR5, LAP3, LARP1B, LCP1, LENG1, LFNG, LGALS9, LGMN, LHFPL2, LILRA1, LILRA5, LILRB1, LILRB3, LIMS1, LIPA, LMAN1, LMO4, LNPEP, LPAR5, LPAR6, LPCAT2, LPGAT1, LPIN2, LPL, LPP, LRCH1, LRCH4, LRP11, LRRC25, LRRFIP1, LSM2, LSP1, LST1, LTA4H, LTB, LTC4S, LY6D, LY86, LYAR, LYN, LYSMD2, LYST, LYVE1, LYZ, M6PR, MAF, MAFB, MAGED2, MAMDC4, MAN1A1, MAN2B1, MANF, MAP1LC3A, MAP1LC3B, MAP2K2, MAP3K1, MAP3K11, MAP4K2, MAP7D1, MAPKAPK2, MAPKAPK3, MAPRE2, MARCKS, MARCKSL1, MAST3, MBD2, MBOAT7, MCF2L, MDH1, MDM2, MECP2, MEF2A, MEF2C, MEFV, MEGF9, MERTK, MESD, METRNL, METTL21A, METTL9, MFF, MFSD1, MGAT1, MGST2, MIDN, MIF, MKNK1, MKNK2, MKRN1, MLEC, MLF2, MNDA, MOB2, MPC2, MPEG1, MPZL1, MRC1, MS4A4A, MS4A6A, MSN, MSR1, MT1X, MT2A, MTHFS, MTMR3, MTPN, MTREX, MTSS2, MTUS1, MVD, MVP, MYADM, MYC, MYCBP2, MYL12B, MYL6, MYO1F, MYO1G, MYOF, N4BP2L1, NAA20, NACA, NAP1L4, NAV3, NBEAL2, NBN, NCF4, NCK2, NCOA3, NCOR1, NDEL1, NDFIP1, NDRG1, NEDD9, NEK6, NFAT5, NFE2L1, NFIC, NFIL3, NFKB1, NFKBIZ, NINJ2, NLRP1, NME2, NME3, NOAZFP, NOCT, NOM1, NOTCH1, NOTCH2, NPC2, NPL, NR2F6, NR4A2, NR4A3, NRP2, NRROS, NSMCE3, NT5C, NT5C3A, NUAK2, NUB1, NUCB1, NUCKS1, NUDT14, NUDT22, NUDT3, NUDT4, NUPR1, OAZ1, OLFML3, OLR1, ORAI1, OSBPL11, OSBPL1A, OSBPL8, OSM, OTUD1, OTUD5, OTULINL, OXR1, OXSR1, P2RY12, P2RY13, P2RY6, P4HA1, PABPC1, PAK2, PALD1, PANK2, PARK7, PARP10, PARVG, PAXBP1, PCBD1, PCED1B, PCF11, PCNT, PCYOX1, PDCD11, PDGFB, PDIA4, PDIA6, PDLIM5, PDSS1, PECAM1, PEPD, PFKFB3, PFN1, PGK1, PHC2, PHF11, PHIP, PHTF2, PI4K2A, PICALM, PIEZO1, PIK3AP1, PIK3C2A, PIK3CD, PIK3R1, PILRA, PILRB, PIM3, PIP4K2A, PITPNA, PJA2, PKN2, PLA2G15, PLAAT3, PLAC8, PLCB2, PLCB3, PLD3, PLD4, PLEC, PLEKHH2, PLEKHJ1, PLEKHO2, PLK3, PLVAP, PLXDC2, PLXNB2, PMAIP1, PMEPA1, PMVK, PNPLA6, PNPLA8, PNRC1, POLD3, POLE4, POLR1D, POLR2L, POPDC3, POU2F2, PPCDC, PPDPF, PPIB, PPM1M, PPP1CA, PPP1CB, PPP1R12A, PPP1R14B, PPP1R15A, PPP1R9B, PPP2R5C, PPP6R1, PPT1, PRCP, PRDM1, PRDX1, PRDX5, PREX1, PRKAG2, PRMT1, PRMT9, PRPF38B, PRPF40A, PRPF6, PRRC2C, PSAP, PSEN1, PSENEN, PSMB10, PSMB3, PSMB8, PSMB9, PSMC3, PSME1, PSTPIP2, PTGDR2, PTGER4, PTGS1, PTMS, PTP4A2, PTPMT1, PTPN12, PTPN6, PTPRCAP, PTPRE, PTPRJ, PTX3, PURB, PXDC1, PYCARD, QSOX1, RAB10, RAB11FIP1, RAB14, RAB1A, RAB24, RAB31, RAB3IL1, RABAC1, RABL6, RAC1, RAC2, RACK1, RAD21, RALGDS, RAMP1, RAMP2, RAP1B, RAPGEF1, RAPH1, RARA, RARRES2, RASGEF1B, RASGRP2, RASL10A, RASSF5, RB1, RBCK1, RBM17, RBM3, RBMS1, RC3H1, RCC2, RCOR1, RCSD1, REEP5, REL, RELT, RENBP, RESF1, RETN, REX1BD, RFK, RGS1, RGS10, RGS2, RHOB, RHOF, RIN2, RIN3, RIOK3, RIPK2, RIPOR1, RIPOR2, RNASET2, RND3, RNF144B, RNF149, RNF19A, RNF19B, RNF213, RNF24, RNPEPL1, ROCK1, ROMO1, RP2, RPIA, RPS6KA1, RPS6KA4, RPS6KC1, RRAGA, RRAS, RSL24D1, RTCB, RTF1, RTN4, RUBCNL, RUNX3, RXRA, RYBP, S100A10, S100A2, S100A4, S100A6, S100A8, S100A9, S100P, SAFB2, SAMD4A, SAMD9, SAMD9L, SASH1, SAT1, SAT2, SCAF11, SCAMP2, SCARB2, SCLT1, SCML4, SCN1B, SDCCAG8, SEC14L1, SEC31A, SEL1L, SELPLG, SERF2, SERP1, SERPINA1, SERPINF1, SERPING1, SESN3, SETX, SFT2D1, SGPL1, SH2B2, SH2D3C, SH3BGRL, SH3BP1, SH3BP2, SH3BP5, SH3GL1, SH3KBP1, SHOC2, SHTN1, SIGLEC11, SIGLEC12, SIGLEC14, SIGLEC6, SIK1, SIK3, SIPA1, SIPA1L1, SIPA1L2, SIRPA, SIRPB2, SLA, SLC12A6, SLC12A7, SLC15A2, SLC15A3, SLC16A3, SLC1A3, SLC20A1, SLC25A29, SLC25A4, SLC2A5, SLC2A6, SLC38A2, SLC39A10, SLC39A7, SLC3A2, SLC46A1, SLC49A4, SLC4A7, SLC75A1, SLC8A1, SLC9A9, SLCO2B1, SLCO3A1, SMAP2, SMARCA5, SMC5, SMCHD1, SMG6, SMNDC1, SMPDL3A, SNRNP200, SNX1, SNX10, SNX29, SNX5, SOCS6, SOD2, SORL1, SORT1, SOX4, SP110, SPAG9, SPEN, SPI1, SPN, SPNS2, SPNS3, SPP1, SPTAN1, SQSTM1, SRGAP2, SRGN, SRI, SRRM2, SSBP2, SSH1, SSR3, ST6GALNAC3, STAB1, STAG2, STAT6, STK10, STK17B, STK24, STK38, STOM, STX11, STX7, STXBP2, SULT1A2, SUMF2, SUN2, SURF4, SUSD3, SVBP, SWAP70, SYAP1, SYF2, SYK, SYPL1, TACC1, TAF1D, TAF3, TAGAP, TAL1, TAOK3, TAP2, TAPBP, TAX1BP1, TBC1D1, TBC1D10C, TBC1D12, TBC1D14, TBC1D9, TCF4, TCF7L2, TCIRG1, TECR, TENT5A, TET2, TEX14, TEX264, TFEC, TGFB1, TGFBR1, TGFBR2, THAP9, THYN1, TIMD4, TIMP1, TIPARP, TIPE2, TIPE3, TKT, TLCD2, TLE4, TLN1, TLN2, TLR1, TLR4, TM6SF1, TM9SF4, TMBIM1, TMC6, TMED10, TMED9, TMEM107, TMEM109, TMEM127, TMEM176A, TMEM176B, TMEM243, TMEM273, TMEM35B, TMEM86A, TMEM9B, TMIGD3, TMOD3, TMSB10, TNFAIP2, TNFRSF1A, TNFRSF1B, TNFRSF21, TNFSF12, TNFSF13, TNFSF13B, TNIP1, TNK2, TNNI2, TNRC18, TOB1, TOB2, TOM1, TOMM6, TOP1MT, TP53I13, TPCN2, TPM3, TPR, TPT1, TRAM1, TRAPPC10, TRAPPC2L, TRAPPC5, TREM2, TREML1, TREX1, TRIB1, TRIM44, TRIM5, TRIM8, TRIP12, TRMT10C, TRMT112, TRPS1, TRPV2, TSC22D1, TSPAN14, TSPAN3, TSPYL2, TTC7A, TTF1, TUBA1A, TUBA1B, TUBA4A, TUBB2B, TULP4, TUT4, TXNDC16, TXNDC17, TXNIP, TXNRD1, UBAC2, UBAP2, UBE2B, UBE2R2, UBL5, UBN1, UBR2, UBXN1, UCP2, UHMK1, ULK2, UNC119, UNC13D, UPF2, UPK3A, USF1, USF2, USP15, USP16, USP3, USP36, UTRN, VAMP8, VASP, VAV1, VAV3, VCAN, VDAC1, VEGFB, VGLL4, VPS13B, VPS36, VPS4B, VSIG4, WAS, WBP1L, WDR1, WFS1, WHAMM, WTAP, XBP1, XPO6, XRN1, XYLT1, YBX1, YIPF5, YPEL3, YPEL5, YWHAH, YWHAZ, ZBTB18, ZBTB7A, ZC3H13, ZC3H18, ZC3HAV1, ZEB2, ZFAND5, ZFC3H1, ZFHX3, ZFP36L1, ZFP36L2, ZFYVE16, ZNF106, ZNF236, ZNF703, ZNFX1, ZRSR2, ZSWIM6, ZYX

Column: JLB-112-969-s005.xlsx-Supplemental_Table_3B-CLUSTER_5
Caption: up‐regulated DEGs in nonmyeloid clusters 7 and 9 compared with the other clusters. Table **S3**  Supplementary Table S3  Click here for additional data file
Genes (628): ABCA1, ABCA6, ABCC4, ABI1, ABI3, ABR, ADA, ADAM10, ADAM28, ADGRG1, ADM, ADORA3, ADRB2, AHI1, AHNAK, AIM2, AKAP17A, AKAP9, AKIRIN1, AKNA, ALDH1A1, ALDH2, AMD1, ANAPC13, ANXA1, ANXA6, AOAH, AP1B1, AP1S2, AP2S1, APBB1IP, APOBEC3A, APOBEC3B, APOBEC3G, APOL2, ARAP1, AREG, ARHGAP21, ARHGAP22, ARHGAP27, ARL5B, ARL6IP5, ARMCX1, ARRB1, ARRB2, ARRDC3, ATF3, ATP13A3, ATP2B1, ATP6V0A1, AXL, AZU1, BANP, BATF3, BAX, BAZ2B, BCAP31, BCL2L11, BHLHE40, BHLHE41, BID, BIN1, BIN2, BLVRB, BTF3, BTG1, C1QTNF3, C3, CALHM6, CAMK1, CAMP, CAPZB, CARD19, CASP4, CATIP, CCDC47, CCDC88A, CCL4L1, CCL5, CCND1, CCNH, CCNI, CCNL1, CCR1, CD14, CD180, CD300A, CD36, CD4, CD44, CD53, CD5L, CD69, CD74, CD81, CD83, CD84, CDKN1A, CDKN1C, CEBPA, CEBPB, CEBPD, CENPC, CFD, CFP, CHD7, CHKA, CHMP1B, CHMP5, CHST11, CITED2, CKB, CKLF, CKS2, CLEC2B, CLEC5A, COLEC12, CPM, CPVL, CREG1, CSGALNACT2, CSK, CST3, CTBP2, CTSB, CTSH, CTSK, CTTNBP2, CX3CR1, CXCL8, CYCS, CYTIP, D2HGDH, DAB2, DBNL, DDRGK1, DDT, DDX3Y, DENND4A, DEPTOR, DERL1, DERL2, DHRS3, DMXL2, DNTTIP2, DOCK4, DOK1, DR1, DTWD1, DUSP2, DUSP23, DUSP5, EAF2, EEF1A1, EEF1B2, EEF1G, EFHD2, EGFL7, EGR1, EIF3H, EMB, EMILIN1, EPB41L2, EREG, ERICH1, ETV3, EVA1B, EVL, F13A1, FAM107B, FAM149A, FAM89A, FCGR2A, FCGR2B, FCN1, FDPS, FGD4, FGL2, FGR, FKBP5, FLNA, FMNL3, FN1, FNBP1, FOLR2, FOSB, FOSL2, FOXN2, FOXN3, FRMD4A, FRMD4B, FTH1, FUOM, FXYD5, GABARAPL2, GADD45B, GADD45G, GAS7, GATM, GIMAP1, GIMAP6, GLIPR2, GLRX, GLUL, GNPTAB, GOLGB1, GPCPD1, GPNMB, GPR183, GPR34, GPR65, GPX1, GRAMD1A, GRK2, GSN, GUCY1A1, HACD4, HAMP, HAVCR2, HCK, HCST, HEBP1, HERC5, HES1, HES4, HEXIM1, HIP1, HK3, HLA-A, HLA-DMA, HLA-DMB, HLA-DPB1, HLA-DQA1, HLA-DQB1, HLA-DRA, HLA-DRB1, HLA-DRB5, HMGN1, HMOX1, HPGDS, HPS1, HSD17B11, HSPB1, HTRA1, ICAM3, ID2, ID3, IDH2, IDO1, IER3, IFI27, IFI44, IFI6, IFIT1, IFIT2, IFIT3, IFNGR1, IFNGR2, IFRD1, IGFLR1, IL13RA1, IL18, IL1B, IL1RN, IL6R, IL6ST, INKA1, INPP5D, INSIG1, IQGAP1, IQGAP2, IRAK3, IRF7, IRF8, ISCU, ISG15, ISG20, ITGAL, ITGAX, ITGB2, ITGB5, ITM2C, ITPR2, ITSN1, JAML, JARID2, JCHAIN, JDP2, JPT1, KAT6A, KCNMB1, KCNQ1, KDM6B, KLF10, KLF11, KLF13, KLF4, LAPTM5, LCP2, LGALS3, LGALS3BP, LHFPL2, LILRB1, LILRB3, LIMD2, LITAF, LMNA, LMO4, LPAR5, LPCAT2, LPIN2, LPL, LRCH1, LRP10, LRP11, LST1, LTA4H, LTC4S, LYAR, LYL1, LYN, LYVE1, LYZ, MAFB, MAFF, MAGED2, MAML2, MAP4K4, MARCO, MBOAT7, MCF2L, MCUB, MED13L, MERTK, METRNL, MIA2, MPC2, MPZL1, MRC1, MS4A4A, MS4A6A, MSR1, MT1E, MT1M, MT1X, MT2A, MTPN, MTUS1, MX1, MX2, MYO1G, MYO5A, NABP1, NAP1L1, NAV3, NBDY, NCAM1, NCK2, NDE1, NDUFAF1, NDUFC2, NEDD9, NFIC, NFKB1, NFKBIA, NFKBID, NIPA2, NOP53, NPC2, NPM1, NR4A2, NR4A3, NRP1, NRP2, NSA2, NUDT14, NUDT22, NUDT3, NUFIP1, NUPR1, OGFRL1, OLFML3, ORAI1, OSBPL9, P2RY12, P2RY13, P2RY6, PABPC1, PAG1, PALD1, PARP8, PDCD7, PDGFB, PECAM1, PEPD, PFKFB3, PGP, PHC2, PHF11, PHLDA1, PHTF1, PICALM, PID1, PIK3AP1, PIK3R1, PIM3, PITPNA, PKIB, PKN1, PLAAT3, PLAAT4, PLAC8, PLAU, PLAUR, PLBD1, PLD3, PLD4, PLEKHG5, PLEKHH2, PLIN2, PLXDC2, PLXND1, PMEPA1, PNMA1, PNPLA6, PNPLA8, POLD4, POPDC3, POU2F2, PPP1R10, PRDM1, PRDX5, PRKACB, PRMT9, PSMB8, PSMB9, PSME2, PSTPIP1, PTAFR, PTGDR2, PTGS1, PTGS2, PTMS, PTPRE, PURB, QSOX1, RAB11A, RAB32, RAB3IL1, RAB8B, RAC2, RACK1, RALGDS, RAMP1, RAP1A, RAP1B, RAPH1, RARRES2, RASA4B, RASAL3, RASGEF1B, RASL10A, RASSF5, RBKS, RBPJ, REEP3, RELT, RETN, RGCC, RGL1, RGS10, RGS18, RGS19, RHBDF2, RIN2, RIPOR2, RNASET2, RNF145, RNF213, RPS19BP1, RPS6, RPS6KA1, RPS6KA4, RRAD, RRAS, RTCB, RUBCNL, S100A4, S100A8, S100A9, S100P, SCAMP2, SCML4, SDF2, SEC14L1, SEL1L, SELENOP, SELPLG, SEMA4D, SEPHS2, SERPINA1, SERPINF1, SERPING1, SERTAD1, SESN1, SFPQ, SH2B2, SIGLEC1, SIGLEC14, SIGLEC6, SIPA1L2, SIRPB2, SLC11A1, SLC11A2, SLC15A2, SLC16A3, SLC18B1, SLC1A3, SLC25A29, SLC25A37, SLC25A4, SLC2A5, SLC40A1, SLC43A2, SLC46A1, SLC7A7, SLC8A1, SLC9A9, SLCO2B1, SNRNP200, SNX10, SNX24, SNX6, SNX9, SOCS1, SOCS6, SORL1, SORT1, SOX4, SPAG9, SPN, SPNS2, SPNS3, SPP1, SRGAP2, SRGN, SRSF7, SSBP2, SSH1, SSH2, ST3GAL6, ST6GALNAC3, STAB1, STAT1, STOM, SULT1A2, SURF4, SUSD3, SVBP, SYP, SYPL1, TAL1, TAP1, TAP2, TAX1BP3, TCF4, TCF7L2, TCIRG1, TENT5A, TGFBI, TIMP1, TLN2, TLR1, TLR4, TMEM176A, TMEM176B, TMEM35B, TMEM86A, TMEM9B, TMIGD3, TNFAIP3, TNFAIP8, TNFRSF1B, TPT1, TREML1, TRIM8, TRPS1, TSPAN14, TSPAN3, TSPAN33, TSPAN4, TSPYL2, TTC3, TTN, TTR, TTYH3, TUBA1A, TUBB4B, TXNRD1, UBE2L6, UBE2S, UBXN2A, UCP2, UPF3A, USP36, VAMP5, VASP, VAV3, VCAN, VDAC1, VDAC3, VEGFA, VIM, VMO1, VSIG4, WASF2, WWP1, YBX3, YIPF5, YWHAH, ZBED1, ZBTB10, ZBTB35, ZBTB7A, ZFAND6, ZFYVE16, ZNF236, ZNF703
